Paper: PMC9832024
Source: Rummagene, which extracts columns of genes from supplementary tables. Genes are given as human symbols even where the study used another organism, and not in the table's order.

Column: 41419_2022_Article_5539.nxml--Gene
Caption: AAs than in EAs (Fig. 1A, B). Mitosis is regulated by various protein kinases [**2**]  Expression of various kinases in AA and EA patients with TNBC (TCGA dataset)ABL1AKT1AKT2AKT3ALKAURKAAURKBAURKCBTKCDK1CDKN1ACHKACHKBSRCEGFRERBB2FESFGFR1FGFR2FGFR3FGFR4PIK3CAJAK2KITMAPK1MAPK3MAP2K1MTORNFKB1PDGFRAPDGFRBPRKCIPLK1PLK2PLK3PLK4PIK3CGROCK1RPS6KA3SYKNTRK2KDR
Genes (42): MAPK1, ERBB2, AKT2, KDR, NTRK2, FGFR1, AKT3, CDKN1A, PLK3, SYK, PLK4, BTK, AURKB, ALK, CDK1, SRC, PLK2, PIK3CA, ROCK1, NFKB1, MAPK3, MTOR, PRKCI, CHKA, KIT, AKT1, PDGFRB, ABL1, JAK2, AURKC, FGFR2, MAP2K1, FGFR4, PLK1, FGFR3, RPS6KA3, AURKA, EGFR, PIK3CG, PDGFRA, FES, CHKB
